Source: Rummagene, which extracts columns of genes from supplementary tables. Genes are given as human symbols even where the study used another organism, and not in the table's order.

Genes (5): ATXN3, ELP1, FXN, HTT, SMN1
Column: 10072_2014_Article_1989.nxml--Disease; 10072_2014_Article_1989.pdf-1-Disease
Caption: transcription factors [3, 4]. That discovery won him the Nobel Prize for Medicine in 20**1**  Summary of reported iPSC-based disease models for neurodegenerative diseasesLRRK2PINK1PARK2SNCAGBA1PS1 and PS2APPSporadicHTTSOD1TDP-43VAPBSMN1FXNATXN3IKBKAP

Genes (15): APP, ATXN3, ELP1, FXN, GBA1, HTT, LRRK2, PINK1, PRKN, PSEN2, SMN1, SNCA, SOD1, TARDBP, VAPB
Column: 10072_2014_Article_1989.pdf-1-Associated

Paper: PMC4282683
